Gene lists read by software from the paper's tables and supplementary files (Rummagene). Names were converted to human gene symbols, whatever the organism studied; row order is not kept.

Genes (11): ANXA11 CPD CRYAB ENO1 FGB GH1 GHRL LCAT NUCLEOLIN PCK1 SOX9
Column: zoy074_supplementary_material.docx-1-Locus
Caption: 16 sites spanning the major geographical distribution range of Chinese spot-billed ducks (Figure 1, **Supplementary Table S1**)  Click here for additional data file

Paper: PMC6784501
